Gene lists read by software from the paper's tables and supplementary files (Rummagene). Names were converted to human gene symbols, whatever the organism studied; row order is not kept.

Genes (22): ADAMTS17 AFM ANGPTL4 C1QTNF3 COL4A3 COL5A3 DEFB1 EDIL3 EMILIN2 FDCSP FREM1 GDNF GLDN IHH MMP7 MUC5AC NPTX2 PRG4 PRSS2 REG3A SOSTDC1 TFF3
Column: 41467_2024_45215_MOESM1_ESM.pdf-1-FGF4

Paper: PMC10837126
